Paper: PMC12144682
Gene lists read by software from the paper's tables and supplementary files (Rummagene). Names were converted to human gene symbols, whatever the organism studied; row order is not kept.

Column: 13000_2025_Article_1668.nxml-Table_1-Antibody_name
Genes (7): FLI1, PDPN, ERG, CD34, PECAM1, SMN1, GATA3
